Paper: PMC13571231
Gene lists read by software from the paper's tables and supplementary files (Rummagene). Names were converted to human gene symbols, whatever the organism studied; row order is not kept.

Column: mmc1.pdf-0-Unnamed_0; mmc3.pdf-8-Unnamed_0
Genes (6): AXIN2 CPS1 GAPDH INSL4 LEF1 MDM2

Column: mmc2.xlsx-Table_S1_DEGs-SAH-CBD-6-Gene_Symbol
Genes (878): ABCA3 ABCC2 ABCC3 ABI2 ABR ABT1 ACACA ACAD9 ACSL3 ACTN4 ACTR10 ADAMTS9 ADCY6 ADM ADRM1 AEN AFF1 AGR2 AHNAK AHNAK2 AHSA1 AJUBA AK1 AK4 AKAP10 AKAP12 AKR1B1 AKR1B10 AKR1C1 AKR1C2 AKR1C3 ALAS1 ALCAM ALDH18A1 ALDH1A1 ALDH2 ALDH3A1 ALDH5A1 AMBP AMMECR1L AMOTL2 ANXA13 ANXA3 ANXA4 AP5B1 APOH APOL2 APPL1 AQP3 ARAP1 ARHGAP1 ARHGAP18 ARHGAP26 ARHGAP35 ARHGEF2 ARID4B ARL8A ARMCX6 ARRDC3 ASAP1 ASB4 ASF1B ASGR1 ASPH ASPM ATAD1 ATF4 ATF5 ATP2B1 ATP6V1B2 ATP6V1C1 ATP9A AVPI1 AXL B2M BAG1 BAMBI BASP1 BCAP31 BCAS1 BCL2L1 BDKRB2 BICC1 BIRC3 BIRC6 BMS1 BNIP3 BOK BOP1 BRCA1 BRPF1 BTBD10 BTBD2 BTG2 C19orf33 C2orf72 C5 C6orf62 C6orf89 C9orf78 CA12 CAMK2N1 CAP1 CAPN15 CAPN2 CAPZB CARHSP1 CASD1 CASTOR2 CAT CAV1 CAVIN1 CBR1 CBX5 CCDC51 CCDC59 CCDC77 CCDC86 CCN1 CCNB2 CCND3 CCNK CD164 CD55 CD59 CD68 CD9 CD99L2 CDC27 CDC34 CDC37 CDC42BPA CDH1 CDH17 CDKN1A CELSR1 CEMIP CENPF CENPK CES2 CFH CHORDC1 CHUK CIB1 CIT CLASP1 CLASP2 CLDN1 CLDN12 CLDN2 CLIP1 CLSTN1 CLTB CMSS1 CNN2 CNTN1 CNTNAP3B COG1 COL18A1 COL7A1 COQ10B COTL1 CPLX2 CPNE1 CPS1 CREB3 CREB3L2 CRIM1 CRYL1 CSRNP1 CST1 CTDNEP1 CTPS1 CTR9 CUL3 CXCL5 CYB5R1 CYFIP2 CYP1B1 CYP24A1 CYP26B1 CYP4F3 DAG1 DAPK1 DAPK3 DCAF6 DCDC2 DCPH1 DCTN1 DDA1 DDIT3 DDX10 DDX21 DDX24 DDX27 DDX3Y DDX47 DEF8 DENND4B DERA DHRS7 DIS3L DNAJC1 DNAJC2 DNM1 DNM2 DNPEP DNTTIP2 DOCK1 DPF2 DPP3 DPP8 DRAP1 DSN1 DST DTL DUSP1 DUSP5 DVL1 EAPP EBNA1BP2 ECE1 EHD1 EIF3B EIF3G EIF3L EIF5 EIF5B ELAVL1 ELF4 EMC1 EML4 EMP3 ENO2 ENO3 EPHA2 EPHX1 ERBB3 ERCC3 EREG ERMP1 ETFDH ETS1 ETV5 EVA1C EXOC4 EXOC6 EZH1 EZR F5 FA2H FADS1 FADS2 FAF1 FAM107B FAM177A1 FAM219A FAM234A FANCA FAT1 FBXW11 FDXR FECH FERMT2 FGL1 FHL2 FKBP3 FLII FLNA FLNB FMR1 FN1 FNIP1 FOS FOSL1 FOSL2 FRMD8 FSTL3 FXR2 FYB1 GABRA5 GABRB3 GADD45A GADD45B GAR1 GBA2 GBE1 GCC1 GCLC GDF15 GET4 GFM1 GFPT2 GHITM GIT1 GLB1 GLO1 GLRX3 GLS GMCL1 GNS GOLGA8B GOLIM4 GON4L GPATCH4 GPRC5A GPRC5B GPS2 GPX1 GPX2 GRAMD1B GRB14 GRPEL2 GSPT1 GTF2I GTPBP4 H2BC12 H2BC5 HACD2 HAGH HARS1 HAUS6 HCCS HEATR5B HFE HGD HGS HHIPL2 HIPK2 HKDC1 HLA-C HMGB2 HMGB3 HMGCS1 HMGXB3 HMMR HORMAD1 HP1BP3 HR HS2ST1 HSD17B12 HSD17B14 HSPG2 HSPH1 HUWE1 ID1 IDH2 IDH3A IDS IER5 IFFO2 IFI30 IFRD1 IGFBP3 IGSF3 IL1R1 IMPACT INA INHBB INSL4 INTS3 IQCB1 IQGAP2 IRS2 ITGA3 ITGB5 ITIH2 ITPR3 JMJD6 JUN JUNB KCTD15 KCTD9 KDM5A KDSR KIAA1191 KIF11 KIF13A KIF13B KIF3C KITLG KLC2 KLF13 KLHL18 KLHL4 KRCC1 KRT7 KRT80 LACTB LAMA5 LAMB3 LAP3 LARP1 LARP4 LARP4B LGR4 LHFPL2 LHX8 LMNA LMO7 LONP1 LOXL2 LPIN1 LRBA LRP5 LRP6 LRP8 LRPPRC LRRC47 LRWD1 LTV1 LUZP1 MACF1 MACROH2A2 MAFK MAN1B1 MAP2K1 MAP2K4 MAP3K14 MAP7D1 MAPK1 MAPK6 MBD3 MCL1 MEAK7 MED10 MED13L MEGF8 MEGF9 MEMO1 METTL15 METTL5 MFSD12 MGAT5B MGLL MICU1 MID1 MKI67 MKNK2 MLF2 MLPH MORC4 MOSPD1 MPHOSPH9 MRPL24 MRPS14 MTCH2 MTDH MTHFD2 MTIF2 MTNAP1 MTSS2 MTUS1 MUC5B MUS81 MVD MVP MYADM MYBBP1A MYEF2 MYH9 MYO10 MYO1B MYO1E MYO5A MYOF MYORG MYRF NABP1 NAT9 NBEAL2 NBPF1 NBPF15 NBR1 NCAPD2 NCAPG NDST1 NDUFB9 NEDD4 NEFL NEK9 NF1 NFATC3 NFKB2 NGRN NIPSNAP1 NLE1 NMI NMT1 NOC3L NOL6 NOLC1 NOP14 NOP56 NOSIP NPC1 NPC2 NPLOC4 NPNT NQO1 NQO2 NRCAM NSMCE4A NSUN2 NSUN5 NTRK3 NTS NUDC NUP210 OAS1 OAT ODC1 OGA OGT OPA3 OPTN P3H4 P4HA2 PACS1 PAN2 PAPPA PAQR5 PARP4 PATJ PBX1 PC PCDH9 PCNX3 PDCD10 PDE4D PDIA3 PDIA4 PDK4 PDLIM5 PDLIM7 PDPR PDRG1 PDSS2 PDZD8 PEA15 PECR PEG10 PELP1 PEPD PFKL PFKM PFKP PGD PHF19 PHKA2 PHKB PHLDA1 PHLDA2 PHLDA3 PIGB PIM3 PITPNA PITRM1 PKDCC PKN1 PKP4 PLA2G4A PLCD3 PLCG1 PLD3 PLEC PLK2 PLOD3 PLXNB2 PLXND1 PMEPA1 PMP22 PNO1 PNP PODXL POF1B POLG POLR1C POLR1E POLR1G POLR2G POMGNT1 PON2 PON3 POR PPA2 PPID PPIF PPP1R12C PPP1R15A PPP1R16A PPP2CB PPP4R3A PPP6R1 PQBP1 PRADC1 PRC1 PRDX5 PRKCA PRKCSH PRMT5 PROCR PRPF4 PRPS1 PRR11 PSKH1 PSMB7 PSMC1 PSMD1 PSMD12 PSMD2 PTBP3 PTGS2 PTPRJ PTPRM PVR PWWP2B PXN PYGO2 QPRT R3HDM1 R3HDM2 RAB7A RABGGTB RACGAP1 RAI1 RAI14 RALA RAP1GAP RARB RBM17 RBM41 RBM47 RCCD1 RDH10 RELA RELB RETSAT RFC1 RHOBTB1 RHOF RIOK3 RLIG1 RNASE4 RND1 RND3 RNF103 RNF43 RNF6 ROBO1 RPAP3 RPF1 RPL22L1 RRM2B RRP12 RRP7A RRP9 RSPO3 RUSC2 S100A16 SACK1G SAMD11 SAPCD2 SARS1 SARS2 SBDS SBF1 SBNO1 SCAF1 SCCPDH SCRIB SDC4 SDCBP SELENBP1 SELENOH SELENON SELENOT SEMA4G SEPTIN7 SERINC5 SERPINE1 SERPINE2 SERTAD1 SFN SFRP1 SFRP4 SFXN5 SGK2 SH3BGRL3 SH3RF2 SIL1 SIPA1L3 SLC12A2 SLC12A4 SLC22A3 SLC23A1 SLC23A2 SLC25A23 SLC26A2 SLC33A2 SLC35A5 SLC35B4 SLC37A3 SLC40A1 SLC41A1 SLC44A1 SLC47A1 SLC67A1 SLC7A1 SLC7A7 SMAD3 SMC5 SMOC1 SMOX SND1 SNRPA SNX3 SOAT1 SORT1 SOS2 SPDEF SPIDR SPTAN1 SPTSSA SPX SQSTM1 SRGN SRPK2 ST3GAL5 ST8SIA4 STAG1 STC2 STEAP1 STEAP2 STIM1 STK17A STK26 STK38 STOM STX2 STX8 SUGP2 SUN1 SUPT5H SUPV3L1 SUZ12 SWAP70 SYNPO TAF13 TASOR2 TBC1D14 TBC1D5 TCEAL9 TEAD2 TENT2 TERF2IP TESC TFPI2 TGFBR2 TGM2 THOC2 THOC5 THRA THSD4 TIAL1 TIGAR TIMM44 TIMP1 TIPARP TKT TM2D2 TM4SF1 TM4SF20 TM4SF4 TMBIM1 TMEM106B TMEM132A TMEM143 TMEM250 TMEM33 TMEM37 TMEM38B TMEM94 TMTC3 TNFAIP1 TNFRSF10A TNFRSF10B TNFRSF10D TNFRSF12A TNFSF9 TNIP1 TNIP2 TNS2 TP53BP2 TP53I3 TPD52L1 TPD52L2 TPM1 TPM3 TPRG1L TRAF4 TRIM21 TRIM25 TRIM37 TRIM47 TRIM8 TRIOBP TRIP10 TRIP6 TRMT2B TSPAN13 TSPAN15 TSPAN7 TSR1 TTC17 TUSC3 TXLNA TYW3 UBA6 UBAC2 UBASH3B UBB UBE2O UBR3 UGDH UGGT1 UHRF2 UPP1 UROS USB1 USH1C USP34 UTP14A UTP4 UTP6 VASP VAT1 VCAN VCL VEGFA VEZF1 VIL1 VPS13C VPS18 VPS29 VPS35 VPS35L WARS1 WDR11 WDR3 WDR43 WDR74 WDR75 WWC1 WWC3 XBP1 XPO1 XPO5 YARS1 YBX3 YES1 YLPM1 ZC3H7B ZDHHC20 ZFAND1 ZFAND3 ZFAND6 ZMYM3 ZMYND8 ZNF263 ZNF395 ZNF480 ZNFX1 ZNG1B ZNHIT1 ZNRF2 ZSWIM8 ZYX
